Paper: PMC10914810
Source: Rummagene, which extracts columns of genes from supplementary tables. Genes are given as human symbols even where the study used another organism, and not in the table's order.

Column: 42003_2024_5944_MOESM3_ESM.xlsx-Sheet_1-Unnamed_0
Genes (92): AFP, AHNAK, ALDH1A2, AMN, AMOT, APOE, CDX2, CER1, CHRD, CRIPTO, CUBN, DAB2, DLL1, DMBX1, DNMT3A, ELF5, EMB, EOMES, ESRRB, ETV2, ETV5, FGF4, FGF8, FOXA1, FOXA2, FOXG1, GATA2, GATA3, GATA4, GATA6, GBX2, GFPT2, GRHL2, GRSF1, GSC, HAND1, HES3, HESX1, HNF4A, HOXA10, HOXB1, IRX3, JAK1, JAK2, KDR, KLF4, KLF5, KRT8, LEF1, LHX1, LIFR, LIN28B, MEOX1, MESP1, MIXL1, NANOG, NID2, NKX1-2, NODAL, NOG, NOTO, OTX2, PAX2, PAX3, PDGFRA, PECAM1, PLAT, PMP22, POU5F1, RUNX1, SIX3, SNAI1, SOX17, SOX2, SOX9, SPARC, SPINK1, STAT3, TBX1, TBX3, TBX4, TBX6, TCF15, TCF21, TEAD4, TFAP2A, TTR, TWIST1, WNT3, WNT5A, ZIC2, ZIC5
